Paper: PMC2853484
Gene lists read by software from the paper's tables and supplementary files (Rummagene). Names were converted to human gene symbols, whatever the organism studied; row order is not kept.

Column: 1755-8794-3-9.nxml--Gene; 1755-8794-3-9-S4.XLS-Sheet1-Gene
Caption: allele and genotype frequencies for all studied SNPs in the genes IGF1, IGF1R, IGFBP3, IGF**2**  Allele and genotype frequencies of the 964 participantsIGF1IGF2IGF1RIGF2RIGFALSIGFBP3
Genes (6): IGF1, IGF1R, IGF2, IGF2R, IGFALS, IGFBP3
